Paper: PMC8110645
Gene lists read by software from the paper's tables and supplementary files (Rummagene). Names were converted to human gene symbols, whatever the organism studied; row order is not kept.

Column: 11357_2020_255_MOESM1_ESM.docx-0-Target_antigen
Caption: For macrophage and lymphocyte staining, cells were incubated in the RPMI **1**  (DOCX 532 kb)
Genes (11): CX3CR1, ITGAE, NCAM1, CCR2, CLEC10A, MRC1, IL10, CD4, CD86, PTPRC, CXCR3
